Paper: PMC10853261
Source: Rummagene, which extracts columns of genes from supplementary tables. Genes are given as human symbols even where the study used another organism, and not in the table's order.

Column: 41467_2024_45477_MOESM4_ESM.xlsx-Figure_2-Unnamed_55; 41467_2024_45477_MOESM4_ESM.xlsx-Figure_2-Unnamed_89; 41467_2024_45477_MOESM4_ESM.xlsx-Figure_S2-Unnamed_62
Genes (6): ARG1 IL10 IL1B IL6 PTGS2 TNF

Column: 41467_2024_45477_MOESM4_ESM.xlsx-Figure_7-Unnamed_58; 41467_2024_45477_MOESM4_ESM.xlsx-Figure_7-Unnamed_107
Genes (5): ATP2A2 CAV1 FASN SREBF1 UCP1

Column: 41467_2024_45477_MOESM4_ESM.xlsx-Figure_7-Unnamed_76
Genes (5): ARG1 IL10 IL6 KLF9 PTGS2

Column: 41467_2024_45477_MOESM4_ESM.xlsx-Figure_S2-Unnamed_98
Genes (7): ARG1 IL10 IL1B IL6 KLF9 PTGS2 TNF
